Paper: PMC12428007
Source: Rummagene, which extracts columns of genes from supplementary tables. Genes are given as human symbols even where the study used another organism, and not in the table's order.

Column: ijms-26-08247.nxml-Table_2-Gene_Name
Genes (14): TPI1 LYZ PRSS1 GAPDH FTH1 PRSS2 SCN2A CBLIF VNN1 NPC2 CPB1 HBB UBA52 MYH16
